Source: Rummagene, which extracts columns of genes from supplementary tables. Genes are given as human symbols even where the study used another organism, and not in the table's order.

Genes (56): NAGK L2HGDH NME1 RRM2 ACADM HMOX1 GYS1 GOT1 NME4 TK1 PFKFB4 CYP4F3 CYP2J2 TYMP POLR1E IL4I1 ACO1 ENPP3 HADH ALDH6A1 MTHFD2 GMPPA CHST11 ENTPD1 ACAA1 ADA FECH CDS1 PLCB2 MPI PNP DGKZ TYMS UGT8 PIK3CD DGUOK NNT GUSB PFKP ACAT1 ACOX1 ARG2 GGT6 ENPP2 PSAT1 PIP5K1B ACADSB NNMT LDHD HK3 CYP26B1 POLD4 TXNDC12 GSTM3 PCCA SGPP2
Column: Table_4.xlsx-Sheet1-Table_S4_56_metabolism-related_genes_were_significantly_correlated_with_OS
Caption: prognostic value, 56 genes were considered ccRCC-specific DE-MRGS with univariate Cox regression analysis ( **Supplementary Table S4**)  Click here for additional data file

Paper: PMC9035905
